Paper: PMC9684582
Gene lists read by software from the paper's tables and supplementary files (Rummagene). Names were converted to human gene symbols, whatever the organism studied; row order is not kept.

Column: 41419_2022_5429_MOESM14_ESM.xlsx-Sheet1-Unnamed_3
Caption: the BTN3A1 group but not in the vector group (Fig. 6C and Supplementary Table **S7**)  Supplementary Table S7
Genes (10): BTN3A1, HSPA5, KRT1, KRT10, KRT18, KRT2, MYH9, RPS18, TUBB4B, ULK1
